Paper: PMC9300967
Gene lists read by software from the paper's tables and supplementary files (Rummagene). Names were converted to human gene symbols, whatever the organism studied; row order is not kept.

Column: Data_Sheet_1.xlsx-Disease-gene_associations_S1-Gene_with_variant
Caption: chemotherapy as a study parameter. Data extracted from manually reviewed articles is available in **Supplementary Table 1**  Click here for additional data file
Genes (28): ABCC2, IDH1, RAC2, ERCC5, BRCA1, TXNRD2, ASXL1, MYH7, JAK2, DSG2, NBN, CBR3, RECQL4, ABCC5, HFE, BRCA2, DSP, RYR1, POLD1, MYBPC3, TTN, ABCC1, SLX4, FANCA, CPT2, TET2, DNMT3A, ATM

Column: Data_Sheet_1.xlsx-STRING_output_S2-node1; Data_Sheet_1.xlsx-STRING_output_S2-node2
Caption: chemotherapy as a study parameter. Data extracted from manually reviewed articles is available in **Supplementary Table 1**  Click here for additional data file
Genes (14): ERCC5, RECQL4, BRCA1, DSG2, DSP, ATM, MYH7, SLX4, POLD1, NBN, FANCA, MYBPC3, BRCA2, TTN
